Gene lists read by software from the paper's tables and supplementary files (Rummagene). Names were converted to human gene symbols, whatever the organism studied; row order is not kept.

Genes (7): IFNA2, STAT3, IFNG, OSM, IFNL1, PRL, TGFB1
Column: FBA2-2-506.nxml--Upstream_regulator
Caption: Analysis of oocytes from bacteria‐infused heifers at Day **4**  Predicted upstream regulators of differentially expressed genes in oocytes collected from bacteria infused heifers compared to vehicle infused heifers at Day 4 and Day 60Day 4LipopolysaccharideTGFB1PRLSTAT3IFNGDay 60Chorionic gonadotropin complexOSMIFNL1IFNA2

Paper: PMC7429353
